Paper: PMC8981773
Source: Rummagene, which extracts columns of genes from supplementary tables. Genes are given as human symbols even where the study used another organism, and not in the table's order.

Column: 12920_2022_Article_1225.nxml--Gene_symbol
Caption: In addition, on the basis of all detected circRNAs, a hierarchical clustering analysis of **3**  Microarray analysis of circRNAs that are up- or down-regulated in 4 RA patients compared with 4 healthy controlsSTX1ALINC00969ANXA6FNDC3BPICALMACTN4G6PDLIMK1HINFPPGPEP1CDC27GNL3MSI2CNN2–XLOC_l2_002352CUL4A
Genes (14): CUL4A, HINFP, MSI2, LIMK1, PICALM, CNN2, STX1A, G6PD, PGPEP1, GNL3, ANXA6, ACTN4, FNDC3B, CDC27
